Paper: PMC6983970
Source: Rummagene, which extracts columns of genes from supplementary tables. Genes are given as human symbols even where the study used another organism, and not in the table's order.

Column: 12885_2019_Article_6462.nxml--Gene
Caption: We found that some of the SMGs can lead to significant expressional alterations (Table **1**)  The expressional alterations of mutated genesKRASSMAD4SMARCA4STK11EGFRKEAP1TP53RB1RBM10COL11A1NF1SETD2CDKN2AARID1AB2MBRAFTCEAL5ZFP36L1MGAZNF679
Genes (20): ZNF679, BRAF, SETD2, B2M, STK11, ARID1A, KRAS, MGA, KEAP1, SMAD4, TCEAL5, COL11A1, CDKN2A, EGFR, RB1, TP53, ZFP36L1, RBM10, SMARCA4, NF1
